Paper: PMC8384884
Gene lists read by software from the paper's tables and supplementary files (Rummagene). Names were converted to human gene symbols, whatever the organism studied; row order is not kept.

Column: 41467_2021_Article_24558.nxml--Sustained_MSDP; 41467_2021_Article_24558.nxml--Ann_gene
Caption: reported by the PACE consortium10. Only four CpGs (annotated to CYP1A1, GNG12, RNF122, and ZBTB**4**)  Comparing MSDP-associated CpGs from placenta to those from cord bloodSYNGR1ZBTB4RNF122GRK5RALGDSRBM20CYP1A1GNG12
Genes (16): STK40, VAMP8, SMYD1, SYT12, GNA11, EDC3, HEPHL1, KDM5B, CRAT, HDAC4, TRIO, RORC, MYO18A, WBP1L, TBC1D8, CCDC97

Column: 41467_2021_Article_24558.nxml--eQTM_gene
Genes (14): CYP1B1, CYB5R1, MYO18A, LEKR1, WBP1L, CAPG, RORC, TBC1D8, USP46, TLE5, SYT12, TGFB1, CRAT, MNMIP1

Column: 41467_2021_Article_24558.nxml--Gene
Genes (8): RBM20, GRK5, RNF122, CYP1A1, SYNGR1, RALGDS, ZBTB4, GNG12
